Source: Rummagene, which extracts columns of genes from supplementary tables. Genes are given as human symbols even where the study used another organism, and not in the table's order.

Genes (18): FGB, TSPAN15, HS6ST2, FES, NNMT, MMP19, ADAMTS8, C11orf96, MLPH, TYMP, CAPN13, LAMP3, C3, CAPG, AKNA, ACKR1, IL4R, PAPPA
Column: v1.xml-Table_2-Shared_DEG_Gene_Symbol

Paper: PMC13566192
